Gene lists read by software from the paper's tables and supplementary files (Rummagene). Names were converted to human gene symbols, whatever the organism studied; row order is not kept.

Genes (25): APP CARD8 CASP1 CD36 DHX33 EIF2AK2 GBP5 GSDMD HSP90AB1 MEFV NFKB1 NFKB2 NLRC3 NLRP3 P2RX7 PANX1 PSTPIP1 PYCARD RELA SIRT2 SUGT1 TLR4 TLR6 TXN TXNIP
Column: Table_2.docx-0-Gene
Caption: in the inflamed samples compared to non-inflamed samples in GSE100833 ( Figure 2A ; **Supplementary Table 2**)  Click here for additional data file

Paper: PMC9849378
